Paper: PMC5396855
Source: Rummagene, which extracts columns of genes from supplementary tables. Genes are given as human symbols even where the study used another organism, and not in the table's order.

Column: main.nxml--Genes
Caption: sub-DCN, there were 46 nodes and 438 interactions. The degree distribution was shown in **Table 2**  Degree distribution of 46 genes in the sub-differential co-expression network (DCN)HBDSTOMDOCK2HLA-DMAAPOELAPTM5ICAM2FCGRTACP5APODCOX7A1HLA-DMBCD93ATP8B4FAM46CCD14SPP1HLA-DRAFCER1GALOX5APCKMVWF
Genes (23): TNFRSF1B, ZFP36, HLA-E, HLA-DPA1, GIMAP7, PLEK, CSF1R, CTSK, C1QC, PLAC9, SERPINA3, HCST, CAT, COMP, CD74, JCHAIN, ECRG4, SRGN, HCLS1, ADIRF, ARHGDIB, VAMP8, FABP4

Column: main.nxml--Genes_1
Genes (22): VWF, HLA-DMA, DOCK2, HLA-DRA, ATP8B4, CKM, HBD, APOD, STOM, LAPTM5, ICAM2, SPP1, CD93, APOE, ACP5, CD14, COX7A1, HLA-DMB, FCER1G, TENT5C, ALOX5AP, FCGRT
